Paper: PMC10106702 (part 2 of 2)
Gene lists read by software from the paper's tables and supplementary files (Rummagene). Names were converted to human gene symbols, whatever the organism studied; row order is not kept.

Column: Table_4.xlsx-Sheet1-Supplementary_Table_S4_Genes_from_red_and_turquoise_modules
Caption: S2C-S2F . The genes from the two modules were selected for further analysis ( **Supplementary Table S4**)  Click here for additional data file
Genes (103): AKR1D1, ANLN, ANO7, ASPM, AURKB, BASP1, BIRC5, BMP6, BUB1, BUB1B, C1QTNF3, CA2, CA4, CACNA1G, CALN1, CAMKV, CBX2, CCNB2, CDC20, CDC25C, CDC45, CDK1, CDKN3, CDT1, CENPA, CENPF, CENPM, CEP55, CES4A, CKAP2L, CRYM, CWH43, DEPDC1, DEPDC1B, DEUP1, DLGAP5, DNALI1, E2F2, ESM1, EXO1, FAM111B, FAM135A, FCN2, FMOD, GABRD, GSTT2, GSTT2B, GTSE1, HJURP, HMMR, HOXC13, IAPP, IL5RA, IQGAP3, KIF14, KIF18B, KIF20A, KIF4A, KNG1, MAJIN, MDK, MEGF10, MELK, MKI67, MUC2, MYBL2, NCAPG, NCAPH, NEK2, NPBWR1, PABPC1L2A, PBK, PDE4B, PIMREG, PKMYT1, PLK1, PRKG2, PRLR, PTP4A3, PTPRR, RFLNA, RIMS2, RRM2, SEMA6A, SERPINA7, SHISA3, SKA3, SLC16A6, SOX11, SPC24, TDRD5, TK1, TOP2A, TPX2, TROAP, TTK, UBE2C, UGT1A1, UGT1A3, UGT2B15, UHRF1, UPK3A, VGF

Column: Table_4.xlsx-Sheet1-Unnamed_1
Caption: S2C-S2F . The genes from the two modules were selected for further analysis ( **Supplementary Table S4**)  Click here for additional data file
Genes (1138): AACS, AAK1, AARS2, AASS, ABCA5, ABCA6, ABCC5, ABCG2, ABHD12, ABHD3, ABITRAM, ABO, ACAD10, ACBD5, ACD, ACP4, ACSF3, ACSM3, ACTMAP, ACTR5, ADAMTSL3, ADAMTSL4, ADAT2, ADGRA3, ADGRV1, ADHFE1, ADK, ADSS1, AFG2A, AGAP9, AHI1, AIFM1, AK1, AKAP10, AKAP17A, AKAP5, AKR1C1, AKR1C2, ALB, ALDH3B2, ALDH5A1, ALDH6A1, ALG14, ALG5, AMFR, AMT, ANAPC16, ANAPC4, ANGPT2, ANKMY1, ANKRD10, ANKRD11, ANKRD13D, ANKRD18A, ANKRD36B, ANLN, ANO7, ANOS1, ANXA9, AP1G2, AP5M1, APC, APOL4, ARF5, ARHGAP26, ARHGAP33, ARHGAP6, ARHGAP8, ARHGEF11, ARHGEF26, ARHGEF38, ARHGEF40, ARHGEF9, ARL4D, ARMC8, ASAP3, ASIC1, ASPH, ASPHD1, ASRGL1, ATAD1, ATAD2B, ATAT1, ATF7IP2, ATG4A, AURKA, AZIN1, B3GAT1, BANK1, BBS1, BCDIN3D, BCL2L11, BCL9, BEND7, BHLHE40, BIRC5, BLOC1S2, BMF, BOD1L1, BOK, BOLA2, BORCS8, BPGM, BTBD10, C14orf132, C19orf18, C1GALT1C1, C1orf226, C1orf53, C2, C20orf96, C2orf76, C3orf38, C3orf62, C5orf63, C9orf72, C9orf85, CA5B, CAB39L, CABP4, CACNB2, CACNB4, CADM1, CAMK2B, CAMSAP1, CAPN2, CAPN3, CARMIL1, CARS1, CASP9, CATSPER2, CCDC125, CCDC136, CCDC183, CCDC34, CCDC8, CCHCR1, CCN3, CCNB1, CCNB2, CCNL1, CCNL2, CDADC1, CDC14A, CDC50B, CDCA5, CDH26, CDK10, CDK13, CDK6, CDKN2AIP, CDS2, CENATAC, CENPF, CENPS, CENPT, CEP112, CEP164, CEP19, CEP89, CERS2, CERS6, CFAP157, CFAP410, CFAP418, CFAP44, CFAP53, CFAP69, CFAP91, CFD, CHCHD3, CHD1L, CHD2, CHD6, CHD7, CHD9, CHMP1B, CHMP4C, CHPT1, CHTF18, CKAP2, CKLF, CKS1B, CLASP1, CLCF1, CLCN5, CLCNKB, CLDN23, CLDN8, CLEC11A, CLGN, CLK2, CLUL1, CMC4, CNKSR1, CNN3, CNOT3, COA7, COG3, COL4A5, COL7A1, COLGALT2, COMMD8, COPS4, COQ2, COTL1, CPAP, CPLX3, CPNE4, CPSF2, CPT2, CREB3L1, CRY1, CRYL1, CSAD, CSPP1, CSRNP2, CTBP2, CTNNAL1, CTNS, CTTNBP2NL, CWH43, CYBC1, CYP27A1, CYP2R1, CYP39A1, CYP3A5, CYP7B1, CYRIA, CYRIB, CYSLTR1, CYTH3, DACH1, DAPK1, DAPK2, DBN1, DCAF12, DCAF4, DCBLD2, DCK, DCP1A, DDX11, DDX20, DDX28, DDX42, DDX55, DENND2D, DERA, DGLUCY, DIAPH2, DIDO1, DIP2A, DIPK1A, DIPK2A, DIS3L2, DLG4, DMPK, DNAAF10, DNAAF4, DNAH1, DNAJA3, DNAJB6, DNAJB9, DNAJC13, DNAJC15, DNALI1, DNASE1, DNER, DNHD1, DOCK5, DOCK7, DOLK, DOLPP1, DONSON, DPH3, DPT, DRAM1, DRC9, DTNB, DUSP12, DUSP16, DVL1, DVL3, DYNC1LI1, DYNC2I1, DYNLT2B, DYRK2, EAF2, ECHDC2, ECT2, EDN3, EEF1AKMT1, EFCAB11, EFCAB12, EFCAB13, EFHC1, EFS, EHBP1L1, EHMT1, ELF3, ELFN1, ELMOD2, ELOVL1, EME2, EMG1, EML1, EML5, ENGASE, ENPEP, ENTREP1, EPB41L4A, EPB41L4B, EPM2AIP1, EPS8, ERAP2, ERLIN1, ERMAP, ERVK3-1, ESRP2, ETFBKMT, EXOC4, EXTL2, EXTL3, EZH1, F2RL1, FAABTP, FAAP100, FAAP24, FAM161B, FAM171B, FAM184B, FAM193B, FAM221A, FAM229B, FAM241A, FAM76B, FANCI, FARP1, FBLIM1, FBLN7, FBXO34, FBXO38, FCGBP, FGFR3, FHIP1B, FILIP1, FKBP15, FMNL2, FOLH1, FOXF2, FRAS1, FRAT2, FRMD4A, FRY, FSTL1, FUNDC1, FUT8, FYRD1, FZD3, GAB1, GABBR1, GADD45A, GALM, GALNT10, GALNT12, GARIN4, GAS2L1, GATA6, GBE1, GCC1, GCLM, GDPD1, GEMIN4, GEMIN7, GFM1, GGA2, GGACT, GLCE, GLO1, GLRX2, GLYATL1, GLYATL2, GMCL1, GNAI2, GNB5, GNPDA1, GOLGA8A, GON7, GPATCH2, GPATCH2L, GPATCH8, GPC2, GPCPD1, GPN3, GPR161, GPR18, GPR22, GPR27, GPRC5A, GPRC5D, GPT2, GPX3, GRAMD2B, GRK3, GRK6, GRPEL1, GSE1, GSKIP, GSPT2, GSTM1, GSTM2, GSTM4, GULP1, GYG2, GYS1, H2AC11, H2AX, HARS2, HAUS1, HDHD3, HEATR5A, HEY1, HIC2, HIF3A, HIVEP1, HLA-DQA1, HMBOX1, HMCES, HMGCR, HOMER1, HOOK3, HOXA3, HOXA5, HOXC4, HOXC6, HPRT1, HS2ST1, HSD17B6, HSPA13, HSPA1B, HSPH1, HTATIP2, HYCC1, ICA1, IDUA, IER3IP1, IFFO1, IFITM2, IFITM3, IFT46, IGF1, IGSF3, IKBKB, ING3, INTS6, INTU, IQCC, IQCE, ISCA1, ISG20L2, ITGA6, ITM2A, IVNS1ABP, JAG2, JAGN1, JAKMIP3, JRK, KAT2B, KBTBD4, KCNIP2, KCNJ2, KDM4A, KDM4B, KIF13B, KIF1A, KITLG, KLF11, KLHDC1, KMT5B, KNOP1, KRABD4, KREMEN1, KRT19, LACTB, LBH, LDHA, LDHB, LENG8, LGMN, LGR4, LHX4, LIAS, LIMK2, LIN52, LINS1, LMF1, LMNB2, LOXL2, LRMDA, LRP4, LRP5, LRRC37A2, LRRC37A3, LRRTM2, LRTOMT, LSAMP, LSM6, LUC7L3, LXN, LYN, LYPD6B, LYPLA1, LYRM4, LYST, MAB21L3, MAD2L1, MAFB, MAFG, MAGEE1, MAGI2, MAL2, MAN1C1, MANEA, MAP6, MAPK8IP3, MAPKAPK2, MARF1, MARK4, MASP2, MATCAP1, MATCAP2, MBTPS1, MCAT, MCM3, MCTS1, MCU, MDK, MDM2, ME3, MECR, MED11, MED16, MED31, MEGF6, MEGF9, METTL6, MEX3C, MEX3D, MFAP3, MFSD6, MGAT2, MINDY1, MINK1, MIS18A, MKI67, MKKS, MKNK1, MMD, MMP19, MND1, MOAP1, MORC2, MPV17L, MRM3, MROH1, MRPL11, MRPL13, MRPL19, MRPL4, MRPL50, MRPS12, MRPS17, MRPS25, MRPS33, MRRF, MSRB1, MSRB2, MSS51, MSTO1, MTARC2, MTBP, MTHFSD, MTM1, MTRF1, MTX2, MUC20, MUC5AC, MUC6, MYC, MYH3, MYO5A, MYSM1, MZF1, NAA38, NAIP, NANOG, NAP1L2, NARS2, NCAPG, NDC80, NDUFAF7, NDUFV2, NECAP1, NEDD4, NEFH, NEIL1, NEK3, NEK5, NEXMIF, NF2, NFIX, NIPA1, NIPBL, NIPSNAP3A, NIT1, NKIRAS1, NKTR, NLN, NME5, NOL3, NOL4L, NOTCH1, NPIPA1, NR2F6, NRARP, NRBP2, NSMCE2, NSUN6, NSUN7, NUDT12, NUDT2, NUFIP1, NUMA1, NUP155, NUSAP1, NXF1, NXT2, OLFM1, OSBPL10, OSBPL11, OSBPL6, OSMR, OSTM1, OTUD5, OVGP1, OXR1, P4HA1, PABPC1L, PABPC1L2B, PABPN1, PACC1, PAN2, PANX1, PAPPA, PAQR3, PARD3B, PARD6G, PARP10, PARP6, PARVB, PASK, PAX9, PAXBP1, PBOV1, PCBD2, PCCB, PCDH9, PCDHB2, PCDHB5, PCM1, PCNA, PCSK5, PCSK7, PCTP, PCYOX1L, PDCD6, PDGFD, PDIK1L, PDPR, PEBP4, PEDS1, PEPD, PET117, PEX1, PEX6, PGGHG, PGM2, PGRMC1, PHACTR2, PHF20, PHKA2, PI15, PIGK, PIGL, PIGP, PIGW, PIK3AP1, PIR, PJA1, PKIB, PLA2G2A, PLA2R1, PLCB4, PLCD4, PLCXD1, PLEK2, PLEKHA6, PLEKHH1, PLG, PLGRKT, PLPP5, PNN, PNPLA7, PNPLA8, POLM, POLR1A, POM121, POMZP3, PPA2, PPARD, PPFIBP1, PPIC, PPIF, PPIL1, PPP1R15B, PPP1R3E, PPP2R2D, PPP3CC, PRAC1, PRC1, PRDM1, PRKAA2, PRKAR2B, PRKCA, PRMT5, PRMT6, PROSER3, PRPF3, PRR5, PRSS23, PRXL2C, PSMB6, PSME3IP1, PSMG1, PSMG3, PSMG4, PTK7, PTPDC1, PTPN2, PTPRG, PTTG1, PUS3, PUSL1, PYROXD2, QDPR, QPCT, RAB11FIP3, RAB17, RAB29, RAB3IP, RAB6B, RABIF, RACGAP1, RAD1, RAD51B, RAD52, RANBP10, RAPGEF2, RAPGEF3, RASA2, RASA4, RASEF, RBCK1, RBFA, RBM25, RBM41, RBM4B, RBM6, RBM7, RBPMS, RCL1, RCN3, RDH13, RDX, REXO5, RFC5, RFPL2, RFPL3, RFWD3, RFX3, RGS3, RHBDD3, RHOU, RIC3, RIGI, RIMKLB, RIN1, RITA1, RMDN3, RNF135, RNF168, RNF170, RNF207, RNGTT, RNLS, RNPC3, RPGR, RPTOR, RPUSD3, RRAS2, RRM2, RRP7A, RSPH1, RSPRY1, RSRP1, RTKN, RUFY3, RUVBL1, SALL3, SAMTOR, SATB1, SBSPON, SC5D, SCAND3, SCML1, SCO2, SCOC, SCRG1, SCUBE3, SDC1, SDC2, SDHAF4, SEC14L1, SEC24D, SEC31B, SEC61A2, SELENOM, SEMA5A, SEMA6A, SEMA6D, SENP7, SEPTIN6, SERGEF, SERPINE2, SERPINI1, SESN1, SETD4, SETD5, SETD6, SETD9, SFSWAP, SGCE, SGMS1, SH2D3A, SH2D4A, SH3RF2, SHFL, SHROOM3, SKA2, SLBP, SLC15A2, SLC16A14, SLC22A23, SLC22A3, SLC22A5, SLC23A1, SLC24A1, SLC25A27, SLC25A32, SLC25A33, SLC25A37, SLC29A1, SLC29A2, SLC30A1, SLC35B3, SLC37A3, SLC39A11, SLC4A4, SLC60A1, SLC60A2, SLC7A1, SLC7A11, SLC9A6, SLC9A9, SLC9D1, SMAD4, SMIM12, SMIM20, SMOC1, SNAI2, SNAPC5, SNED1, SNRNP40, SNRPN, SNX19, SNX21, SNX7, SOCS4, SPA17, SPACA9, SPAG8, SPATA24, SPATA2L, SPDEF, SPDYE1, SPDYE2, SPEN, SPPL3, SPRING1, SPRY2, SPRYD7, SQLE, SRD5A3, SRFBP1, SRGAP3, SRPX, ST6GAL1, STARD13, STARD3NL, STAT6, STK38L, STON2, STRADB, STX19, STX3, STYK1, SURF6, SUV39H1, SV2B, SYBU, SYK, SYMPK, SYNE2, SYNE3, SYNJ1, SYT17, SZT2, TAB1, TACC1, TAF1C, TAF1D, TAF3, TAMM41, TASP1, TBC1D1, TBC1D13, TBCCD1, TBX5, TCF7L2, TCP11L1, TDP2, TEAD2, TEFM, TENM2, TENT2, TENT5C, TFB2M, THBS3, THNSL2, THRB, TIMM8A, TLCD1, TLCD2, TMCC3, TMEM117, TMEM167A, TMEM170A, TMEM181, TMEM198, TMEM203, TMEM234, TMEM267, TMEM38B, TMEM63A, TMEM70, TMEM91, TMLHE, TMOD2, TMSB15A, TMSB15B, TMTC2, TNFSF10, TNIK, TOP2A, TRAF6, TRAM1L1, TRIB3, TRIM38, TRIM66, TRIO, TRNAU1AP, TRPM8, TRPV1, TSC2, TSC22D1, TSEN15, TSEN54, TSPAN12, TSPAN33, TSPYL2, TSR1, TTBK2, TTC17, TTC33, TTLL3, TVP23C, TXNDC17, TYK2, TYMP, TZMP1, UBALD2, UBE2D1, UBE2G1, UBE2Q2, UBN2, UBR7, UBXN11, UCHL1, UNC5B, UNC5D, UNC80, UQCC4, USP28, USP36, UTP14C, UVSSA, VANGL1, VANGL2, VIPR1, VKORC1, VPS36, VPS37A, VTI1A, VWA5A, WASHC1, WDFY2, WDR54, WDR59, WDR7, WDR73, WIZ, WNT5A, WSB2, WWOX, WWTR1, XKR6, XPO6, XPR1, XRCC2, YARS1, YEATS4, YIF1B, YLPM1, YRDC, ZBTB16, ZBTB20, ZBTB21, ZBTB22, ZBTB24, ZBTB25, ZC2HC1A, ZC3H7B, ZCCHC14, ZDHHC11, ZFAND2A, ZHX3, ZIK1, ZMAT1, ZMIZ2, ZMYM3, ZMYM5, ZNF10, ZNF107, ZNF112, ZNF141, ZNF160, ZNF182, ZNF217, ZNF221, ZNF225, ZNF248, ZNF251, ZNF264, ZNF30, ZNF318, ZNF322, ZNF326, ZNF331, ZNF334, ZNF335, ZNF337, ZNF346, ZNF394, ZNF398, ZNF418, ZNF440, ZNF462, ZNF483, ZNF487, ZNF507, ZNF514, ZNF518A, ZNF555, ZNF557, ZNF57, ZNF571, ZNF577, ZNF589, ZNF593, ZNF595, ZNF597, ZNF630, ZNF649, ZNF662, ZNF692, ZNF718, ZNF75A, ZNF764, ZNF765, ZNF783, ZNF789, ZNF793, ZNF808, ZNF814, ZNF827, ZNF846, ZNF862, ZNF875, ZNF880, ZNF92, ZNRF2, ZPR1, ZRSR2, ZSCAN21, ZSCAN23, ZSCAN26, ZSCAN30, ZUP1
